Gene lists read by software from the paper's tables and supplementary files (Rummagene). Names were converted to human gene symbols, whatever the organism studied; row order is not kept.

Genes (19): CDH1, BRAF, MAP3K1, TBX3, ATM, STK11, IDH1, GATA3, NRAS, NOTCH1, PTEN, EGFR, HRAS, RB1, PIK3CA, SMARCA4, GNAS, TP53, APC
Column: 41467_2019_13195_MOESM7_ESM.xlsx-alnDriversOrient_SNVs-alteration
Caption: is found for all 21 drivers with significant alignment to the polyhedra (Supplementary Data **4**)  Supplementary Data 4

Paper: PMC6882839
